Paper: PMC8665949
Source: Rummagene, which extracts columns of genes from supplementary tables. Genes are given as human symbols even where the study used another organism, and not in the table's order.

Column: 13244_2021_1130_MOESM1_ESM.docx-3-Gene
Caption: extracted from peripheral venous blood of each subject. The coding exons and their adjacent **1**  Additional file 1. Data S1. Gene panel. Table S1. Criteria for classifying pathogenic variants according to ACMG guideline. Table S2. Rules for combining criteria for pathogenic and likely pathogenic variants. Table S3. Primers for Sanger sequencing confirmation. Table S4. Pathogenic and likely pathogenic variants detected in the cohort. Table S5. Left ventricular segmental strain data assessed by CMR feature tracking. Table S6. Univariate Cox analysis of LV segmental strain for predicting primary endpoint
Genes (9): ACTC1, ACTN2, DMD, DSP, KCNE1, MYBPC3, MYH7, NNT, TTN
